Paper: PMC11188363
Source: Rummagene, which extracts columns of genes from supplementary tables. Genes are given as human symbols even where the study used another organism, and not in the table's order.

Column: fped-12-1406772.nxml-Table_1-Genetic_mutation
Genes (14): ALG11, ATN1, CACNA1A, CAMK2A, CDKL5, GABRG2, GRIN1, GRIN2A, GRIN2D, IRF2BPL, KCNQ2, SCN1A, STXBP1, TSC2
